Paper: PMC7596426
Source: Rummagene, which extracts columns of genes from supplementary tables. Genes are given as human symbols even where the study used another organism, and not in the table's order.

Column: 8847038.f4.docx-0-Gene_symbol
Caption: Supplementary Table 1: Significantly expressed genes associated with cellular senescence in SV-MSCs and BM-MSCs  Click here for additional data file
Genes (16): SQSTM1, TGFB1, GLB1, CDKN1A, TP53, MCL1, IGF1R, PLAU, GALNT5, ETS2, GAA, IGFBP7, CDK6, CHEK2, CTSB, FN1
